Source: Rummagene, which extracts columns of genes from supplementary tables. Genes are given as human symbols even where the study used another organism, and not in the table's order.

Genes (24): VEGFA TP53 PDGFRB AKT1 KIT PDGFRA MYC MDM2 RB1 CCND3 AURKB KDR PIK3CA AKT2 GLI1 CDKN2A CDK4 NTRK3 CCNE1 TERT MET NTRK2 PTEN NTRK1
Column: 41598_2024_51211_MOESM6_ESM.xlsx-Supplememtary_table_5-Supplementary_Table_6_CNV_analysis; 41598_2024_51211_MOESM3_ESM.xlsx-Supplementary_table_3-Supplementary_Table_3_Probe_set_for_CNV_analysis
Caption: and NTRK3 (Supplementary Table 5, Fig. 5). NanoString-based CNV analysis revealed that one case (Case#7**6**)  Supplementary Table 6

Genes (31): CSF1R CCNB3 JAK3 NTRK1 NRG1 RET DUX4 FGFR1 NRG2 PLAG1 BRAF NTRK3 ERBB2 KIT MET CD74 NTRK2 ROS1 AKT2 PDGFRB PGK1 EGFR TBP ERBB4 TACC3 USP6 MERTK PDGFRA FGFR2 TFE3 FOSB
Column: 41598_2024_51211_MOESM2_ESM.xlsx-Supplementary_table_2-Unnamed_6
Caption: Technologies, Inc., Seattle, WA, USA analysis was performed (probe set described in Supplementary Table **2**)  Supplementary Table 2

Paper: PMC10774370
